Gene lists read by software from the paper's tables and supplementary files (Rummagene). Names were converted to human gene symbols, whatever the organism studied; row order is not kept.

Genes (26): ADGRL4, APOE, C3, C4A, C4B, C4B_2, C8orf34, CFI, CPEB1, EYA1, GCSH, HIF1A, HLA-DRB1, LTBP4, MGAT1, NDUFA1, NEFM, OCLN, OR1E1, OR1E2, PTMA, PTPDC1, RAB44, SLC35B1, WWC1, ZNF562
Column: 12014_2019_Article_9262.nxml--Tryptic_Gene_Symbol
Caption: A set of ~ 500 gene symbols showed Chi Square (χ2) values ≥ **1**  Breast cancer specific proteins detected by fully tryptic peptides and/or fully tryptic phosphopeptides (STYP) that show a Chi Square (χ2) value of ≥ 200. N is the number of protein accessions per Gene SymbolGene SymbolLTBP4C19orf82PMEPA1C4AHIF-1AC4B_2C4BCA7PCDHGA5C8orf34C3KNOP1AMMECR1LHMMRHTR3BPCDHJZFAND1PPIDOXER1DCHS2RAB44NUP50HLA-DRB1PCED1AHIF1ACHMP5HMP19LOC102723665CYC1GCSHCNBPSMIM12

Genes (28): AMMECR1L, C3, C4A, C4B, C4B_2, C8orf34, CA7, CHMP5, CNBP, CYC1, DCHS2, GCSH, HIF1A, HLA-DRB1, HMMR, HTR3B, KNOP1, LTBP4, NSG2, NUP50, OXER1, PCDHGA5, PCED1A, PMEPA1, PPID, RAB44, SMIM12, ZFAND1
Column: 12014_2019_Article_9262.nxml--Unnamed_3

Genes (936): A1CF, ABCA10, ABCA12, ABCA7, ABCB7, ABL2, ABTB2, ACAP3, ACIN1, ACSM3, ACVR1C, ADAM28, ADAMTS12, ADAMTS19, ADAMTS8, ADAR, ADCY5, ADCY9, ADGB, ADGRE2, ADGRL3, ADGRL4, ADRA2B, AFAP1L2, AFF1, AFF2, AFF4, AFG3L2, AGRN, AHNAK, AIP, AK5, AK9, AKAP10, AKAP12, AKAP6, ALDH8A1, ALK, ALOX15B, ALS2, AMBRA1, ANAPC5, ANKFN1, ANKHD1, ANKHD1-EIF4EBP3, ANKRD11, ANKRD17, ANKRD18A, ANKRD30A, ANKRD34C, ANKS4B, ANXA4, APBA1, APBB2, APOA1, APOC2, APOE, ARFGAP1, ARHGAP23, ARHGAP31, ARHGAP42, ARHGAP5, ARHGDIA, ARHGEF1, ARHGEF11, ARHGEF15, ARHGEF16, ARHGEF17, ARHGEF4, ARID1B, ARL8B, ASCL2, ASH2L, ASNSD1, ASXL1, ATAD2B, ATG16L1, ATG4D, ATOH7, ATP5F1A, ATP5PD, ATP7A, ATXN7L2, AURKC, AUTS2, AXIN2, BAHCC1, BHLHE22, BHMT2, BIRC6, BLM, BRD1, BRD8, BRWD1, BSN, C11orf96, C2CD5, C3, C4A, C4B, C4B_2, C6orf132, C7orf25, C8orf34, CACNA1A, CACNA1E, CACNA1G, CADPS, CAMSAP1, CAPN15, CARD10, CARMIL2, CC2D1B, CCDC102B, CCDC117, CCDC24, CCDC39, CCDC47, CCDC85A, CCDC86, CCDC88B, CCNI2, CD109, CD163L1, CD22, CD46, CD74, CDC27, CDC42BPB, CDHR1, CDK16, CDK6, CDK8, CDKN2A, CDY2A, CDY2B, CEACAM3, CELSR3, CENPC, CEP295, CEP350, CEP78, CFAP54, CFI, CHD1L, CHD7, CHD9, CHMP5, CIC, CKAP4, CLBA1, CLIP1, CLIP2, CLIP4, CLMP, CLOCK, CLUH, CMYA5, CNKSR2, CNOT12, CNTLN, CNTNAP2, COL11A2, COL1A1, COL1A2, COL22A1, COL25A1, COL28A1, COL3A1, COL4A1, COL4A3, COL4A4, COL4A5, COL5A1, COL5A2, COP1, COX6A1, COXFA4L2, CPEB1, CPEB2, CRACDL, CROCC, CS, CSDE1, CSPG5, CTAGE4, CTAGE8, CTNNA3, CTNND1, CTR9, CUX1, CYLC1, CYP4F22, DAAM1, DCAF1, DCDC1, DCDC2, DCHS2, DCLK2, DCST1, DCUN1D5, DCXR, DDIAS, DDX10, DDX17, DDX47, DDX50, DDX51, DEAF1, DENND5B, DEPDC5, DERA, DHDDS, DHRS13, DHX37, DIPK1C, DLGAP4, DLGAP5, DMXL2, DNAH1, DNAH11, DNAH17, DNAH3, DNAH5, DNAI4, DNAJA3, DNAJC16, DNAJC7, DNMT1, DNMT3A, DNTTIP1, DOC2A, DOCK4, DOCK9, DOK3, DOP1A, DOP1B, DPP9, DRC3, DSCAM, DSCAML1, DSP, DUOX2, DYM, DYTN, DZIP3, EEF1D, EGLN1, EHBP1, EID2, EIF2AK2, ELL, ELMO3, ELMOD3, ELOA, ELOA2, ELP2, EMILIN1, EMILIN3, EMX1, ENTPD2, ENTREP2, EPB41L5, EPHB4, EPPK1, EPRS1, ERAL1, ERBIN, ERCC6, ERICH3, ERLIN1, ERMP1, ESPL1, ETF1, EXOSC2, EYA1, F13A1, F2, FAIM2, FAM149A, FAM161B, FAM162B, FAM193A, FAM86B1, FAM86B2, FASN, FASTKD3, FBL, FBLL1, FBN2, FBXO16, FBXW12, FGD4, FGD6, FGFR2, FHOD3, FIGNL2, FIP1L1, FKBP15, FLG, FMN1, FNDC3A, FNIP1, FOXC2, FOXO4, FOXRED2, FRAS1, FRK, FRMPD1, FRYL, FURIN, FYCO1, GABRA3, GALNT12, GALNT9, GALNTL6, GARIN4, GCC1, GCC2, GCN1, GCSH, GDI2, GFM1, GGCT, GIGYF2, GIPC2, GIPC3, GK2, GLB1L3, GLG1, GLI4, GNAT1, GOLGA6L2, GOPC, GPATCH8, GPBP1L1, GPHN, GPRASP3, GREB1, GRIK2, GRIN2C, GRIN3B, GRIP1, GRIP2, GRM1, GRM6, GSTCD, GTPBP4, HARS1, HAS1, HCN2, HDGFL2, HDLBP, HEATR5B, HELLS, HEXD, HFM1, HGS, HIF1A, HIVEP3, HLA-A, HLA-C, HLA-DPB1, HLA-DRB1, HLTF, HMCN2, HMGN3, HS6ST2, HSPA12B, HSPBAP1, HTT, HYDIN, IARS1, IFI16, IFI27, IFIT1B, IGF1, IGFN1, IHO1, IMMT, IMPA2, INO80, INSM2, INSYN2A, INTS1, INTS10, INTS8, IQCJ-SCHIP1, IQGAP1, IRAG1, IRF5, ISYNA1, ITGA1, ITGB4, ITIH3, ITIH4, ITK, ITPKB, ITSN1, JAG1, JARID2, JPH4, JRK, JRKL, KATNBL1, KBTBD11, KCNMA1, KCNQ1, KCNQ2, KCNQ3, KCNT2, KDM4A, KDM5A, KIAA1549L, KIAA1614, KIF13B, KIF1A, KIF1B, KIF1C, KIF2C, KIFC2, KLC2, KLHL5, KMT2A, KMT2C, KMT5A, KNG1, KRT24, KSR1, LAMA3, LARS1, LCT, LGALS7, LIMCH1, LLGL2, LMO2, LOC100129098, LOC441239, LOXL3, LPCAT1, LPIN3, LRP1B, LRPPRC, LRRC4B, LRRC58, LRRC7, LRTM3, LTBP2, LTBP4, LUZP1, LUZP4, MACF1, MAGED2, MAGED4, MAGEF1, MAGI1, MAGIX, MAP1S, MAP3K15, MAP3K5, MAP3K8, MAP4K5, MAP7, MARK2, MASP2, MAST2, MAST3, MATN2, MATR3, MBD1, MCM9, MCRS1, MDN1, MED12L, MED17, MERTK, METTL13, MEX3D, MFHAS1, MFSD12, MGA, MGAT1, MIB2, MICU1, MINDY4B, MOCS1, MORC3, MPDZ, MPO, MREG, MROH1, MRPL12, MRPS2, MRTFB, MSH6, MTERF1, MTMR10, MTR, MUC16, MYCBP2, MYH1, MYH13, MYH2, MYH6, MYH7, MYO7A, MYO9A, MYOC, N4BP2L2, NAB1, NACA, NACC2, NAPG, NBEAL2, NCAPG, NDUFA1, NEB, NEFM, NEK5, NEU4, NF1, NFASC, NFX1, NKD1, NKTR, NOC4L, NOMO1, NOMO2, NOMO3, NOP53, NPHP4, NPRL3, NPTX1, NR2C2, NR2E1, NRCAM, NT5M, NTN3, NUAK1, NUCLEOLIN, NUMA1, NUP188, NUP50, NYNRIN, OAS3, OBSL1, OCLN, ODAD1, ODAD2, OR1E1, OR1E2, OTUD3, PACS1, PALS1, PAMR1, PAN3, PANK4, PAPLN, PCCB, PCDH11X, PCDH8, PCDHA2, PCDHA4, PCDHGA1, PCDHGA10, PCDHGA11, PCDHGA12, PCDHGA2, PCDHGA3, PCDHGA4, PCDHGA6, PCDHGA8, PCDHGA9, PCDHGB1, PCDHGB2, PCDHGB4, PCDHGB6, PCDHGB7, PCDHGC3, PCED1A, PCLO, PCNA, PCNX1, PCNX2, PDE10A, PDE8A, PDE8B, PDLIM1, PDLIM2, PDZD2, PDZD4, PEG3, PELP1, PER3, PGS1, PHACTR2, PHF2, PHKA2, PHKB, PHLPP1, PI4KB, PIK3C2G, PIK3C3, PIKFYVE, PKD1, PKHD1, PKN3, PLA2G15, PLCH1, PLEC, PLEKHA6, PLEKHA8, PLEKHO1, PLPBP, PLS1, PLXNB2, PMM2, PMPCA, PNISR, PNPLA2, POGZ, POLD1, POLI, POLN, POLQ, POLR3B, POLR3E, POM121, POM121C, POSTN, PPARGC1B, PPFIBP1, PPFIBP2, PPHLN1, PPID, PPL, PPM1E, PPP1R9A, PPP3R1, PRDM1, PRF1, PRKG2, PRKRIP1, PRMT3, PRR14L, PRRC2A, PRRC2C, PRTG, PRXL2A, PTCH1, PTMA, PTPDC1, PTPN3, PTPRA, PTPRB, PTPRD, PTPRE, PTPRM, PTPRZ1, PUS7, PVALB, QRICH2, RAB11FIP1, RAB44, RABEP2, RAD21L1, RAD9B, RAE1, RAPGEF4, RAPGEF5, RAPH1, RARS2, RASAL2, RASIP1, RB1CC1, RBFOX1, RBFOX2, RBM15, RBM15B, RBM6, REST, RFC1, RFX5, RGMB, RGS9, RGS9BP, RIBC2, RICTOR, RIMS2, RIT1, RLF, RNF130, RNF17, RNF19B, RNPS1, ROBO2, RP1L1, RPA1, RPGR, RPL35A, RPRD2, RPS6KB1, RSRC1, RTL5, RTP2, RUNDC1, SAC3D1, SAMD1, SAMD11, SART1, SASH1, SAT2, SBF2, SCAF1, SCAF8, SCHIP1, SCLY, SCN2A, SCX, SEC16A, SEL1L2, SEMA3F, SENP6, SEPHS1, SERBP1, SFMBT2, SFSWAP, SGIP1, SGK2, SGK3, SGSM2, SHANK3, SHC2, SIRAL1, SLC12A5, SLC22A12, SLC2A4, SLC2A4RG, SLC35B1, SLC38A1, SLC3A1, SLC44A2, SLC4A11, SLC4A4, SLCO3A1, SLF1, SLIT1, SLIT2, SLTM, SMARCA5, SMC1A, SMC6, SMG9, SNAPC4, SNAPIN, SNCAIP, SND1, SNRPA, SNTB2, SNX7, SORBS1, SPAG1, SPATA31A7, SPATA7, SPEG, SPHKAP, SPIDR, SPIRE1, SPOCD1, SPTLC2, SPTY2D1, SRA1, SRGAP3, SRP72, SRRM1, SRRM2, SRRT, SRSF4, SSC5D, SSX4, ST7L, ST8SIA1, STAG1, STAU2, STK32C, STRA8, SULT1E1, SUN3, SV2C, SYNE3, SYNJ1, SYNJ2, SYNM, SZT2, TAF1, TAF1L, TAMALIN, TBKBP1, TBX15, TBX18, TCEA1, TCEAL7, TCHH, TCIRG1, TENM3, TERF2, TES, TFAP2D, TG, THOC1, THOP1, THRAP3, THSD7A, TLCD2, TLR5, TMEM245, TMEM94, TNFRSF8, TNNI2, TNNI3, TNNT2, TNRC18, TNS3, TOP2B, TOPAZ1, TP53BP1, TPGS1, TPR, TRA, TRAF2, TRANK1, TRAPPC11, TRIO, TRIT1, TRPM8, TRPV5, TSC1, TSC2, TSC22D4, TSPEAR, TSPOAP1, TTBK1, TTC21B, TTC7A, TTF2, TTLL11, TTLL3, TTN, TUBB4A, TUBGCP6, TXLNG, TXNDC16, TYK2, U2SURP, UBB, UBC, UBE2Q1, UBR4, URGCP, USP3, UTRN, UVRAG, VBP1, VCAM1, VCL, VCP, VPS13D, VPS4A, VRK3, WDR17, WEE1, WFDC3, WHAMM, WIZ, WNT5A, WNT5B, WNT9B, WT1, WWC1, XIRP2, XPNPEP3, YKT6, YY1AP1, ZAP70, ZBED4, ZBTB21, ZBTB41, ZBTB46, ZC3H13, ZC3H18, ZCCHC17, ZDHHC1, ZFC3H1, ZFHX4, ZFP64, ZFY, ZGRF1, ZHX1, ZKSCAN2, ZKSCAN4, ZMYM2, ZMYND8, ZNF100, ZNF101, ZNF106, ZNF223, ZNF428, ZNF429, ZNF45, ZNF462, ZNF467, ZNF518A, ZNF521, ZNF532, ZNF541, ZNF562, ZNF57, ZNF574, ZNF598, ZNF658, ZNF66, ZNF668, ZNF730, ZNF74, ZNF768, ZNF771, ZNF782, ZNF804B, ZNF831, ZNF865, ZNF875, ZNF90, ZSCAN32, ZSCAN4, ZSCAN5A, ZZEF1
Column: 12014_2019_9262_MOESM1_ESM.xlsx-Sheet1-Breast_versus_ovarian_MSMS_TRYP_STYP_where_both_X2_where_the_corrected_delta_frequency_is_greater_than_9
Caption: A set of ~ 500 gene symbols showed Chi Square (χ2) values ≥ **1**  Additional file 1: Table S1. Breast versus ovarian MSMS TRYP and STYP where both X2 where the corrected delta frequency is greater than 9

Genes (829): A4GALT, AASDHPPT, ABCA7, ABCB4, ABCC2, ABL2, ABR, ACACA, ACAD10, ACADVL, ACLY, ACVR1B, ACVR1C, ADAM28, ADAMTS16, ADGRB2, ADGRV1, ADIG, ADK, ADRB3, AFG3L2, AGAP1, AGAP3, AGBL2, AGBL3, AGL, AHCYL2, AIP, AKAP12, AKAP13, AKAP6, ALAS1, ALDH1A1, ALDH8A1, ALKBH8, ALPK2, AMBRA1, AMD1, AMER2, AMMECR1L, AMOTL1, AMOTL2, ANK1, ANK2, ANK3, ANKRD11, ANKS6, APOA1, APOE, ARFGAP3, ARFGEF1, ARHGAP21, ARHGDIA, ARHGEF1, ARHGEF11, ARHGEF4, ARHGEF5, ARID3B, ARID4A, ARL6IP1, ARMC2, ARMH3, ASH1L, ASIC5, ATAD5, ATF7IP2, ATP1B1, ATP2B3, ATP2C2, ATP8B1, ATP8B3, ATRX, ATXN3, AUTS2, AVL9, BBS7, BCAS4, BCKDHB, BHMT2, BLTP2, BMP1, BPIFB4, BRD1, BRDT, BRWD3, BSN, BZW2, C1QTNF2, C20orf141, C21orf58, C3, C4A, C4B, C4B_2, C6orf132, C8orf34, C8orf58, CA7, CACNA1A, CAMSAP1, CAMTA2, CARD14, CARMIL1, CASC3, CASP9, CATSPERQ, CBL, CBLB, CC2D1A, CCDC146, CCDC17, CCDC174, CCDC177, CCDC180, CCDC24, CCDC39, CCDC47, CCDC81, CCDC86, CCDC88A, CCDC9B, CCHCR1, CCKBR, CCNI2, CCNT1, CCT3, CDC37, CDC42BPB, CDK1, CDKAL1, CEACAM3, CELSR1, CENPF, CENPM, CEP131, CEP152, CEP162, CEP250, CEP97, CFAP221, CFAP54, CFAP74, CFAP77, CHAMP1, CHD1L, CHD7, CHD8, CHD9, CHMP5, CHTOP, CILP, CIT, CKAP5, CLMP, CLSPN, CMTR1, CMYA5, CNBD1, CNBP, CNKSR2, CNTLN, CNTRL, COBL, COL11A2, COL19A1, COL1A1, COL1A2, COL24A1, COL27A1, COL3A1, COL4A3, COL4A4, COL5A1, COL5A2, COL6A6, COLGALT2, COPG1, COPG2, CORO7, CORO7-PAM16, CPAMD8, CPS1, CR2, CROT, CRYBG3, CRYZL1, CSMD2, CSMD3, CSPG5, CTNNA1, CTNNA2, CTNND1, CTNND2, CWF19L2, CYC1, DAPK2, DAPK3, DCAF11, DCHS2, DDX46, DDX47, DDX49, DDX54, DDX55, DENND11, DENND2A, DENND2D, DENND4A, DEPDC7, DGKQ, DHX16, DHX33, DHX37, DLC1, DNAH12, DNER, DOCK3, DOK3, DPYSL3, DSP, DST, DTNA, DUS4L, DYSF, EARS2, ECPAS, EEA1, EFHB, EGLN1, EID2, EIF2AK2, EIF3A, EIF4G2, ELOA2, EME2, EMILIN1, EML1, ENTHD1, EP400, EPB41L3, EPG5, EPPK1, ERC2, ERCC6, ERCC6L2, ERI2, ERICH2, ERICH3, ETF1, EXD3, EXOC6B, FASTKD3, FBXL7, FBXW5, FCRLB, FDXR, FEZF2, FGD6, FGG, FHL2, FHOD3, FKBP15, FKBP5, FLG, FLNB, FLOT1, FMN1, FMNL1, FN1, FRAS1, FRG1, FRYL, FSIP1, FSIP2, FUT8, G2E3, GABRA2, GALNT5, GARIN5B, GCSH, GDF5, GFPT2, GHSR, GIGYF2, GJD4, GLB1L3, GLRB, GOLGA6L2, GPR162, GPR68, GPX8, GREM2, GRIN3B, GRIP1, GRK3, GRM1, GSE1, GUCY2D, GYS2, H1-1, H1-3, H1-5, H2AZ1, H2AZ2, H2BC14, HAO2, HCN1, HEATR1, HECA, HECTD1, HECW1, HELZ, HERC2, HES6, HGF, HGSNAT, HIF1A, HINT2, HIP1, HIPK3, HIVEP2, HJV, HLA-A, HLA-DRB1, HMMR, HNRNPUL1, HR, HS3ST3A1, HS3ST6, HSPA12B, HSPA1A, HTR3B, HUNK, HYDIN, IBTK, IDH1, IDI1, IFFO2, IFIT1B, IFT172, IGDCC4, IGFN1, IGSF22, IGSF9B, IHO1, IKZF2, IL13, ILKAP, INSM2, INTS1, INTS7, IPO4, IST1, ISYNA1, ITGAL, ITIH4, ITPA, ITSN1, JPH4, KATNIP, KCNB1, KCNJ18, KCTD10, KCTD20, KDM3B, KDM5B, KDM5D, KIAA1549, KIDINS220, KIF5B, KIF7, KIFC3, KLHL25, KLHL29, KLHL9, KMT2A, KMT2B, KMT2C, KMT2D, KNOP1, LAMA3, LAMB3, LCN1, LCOR, LEF1, LIG3, LIPG, LKAAEAR1, LMNB2, LMO1, LMO2, LMO3, LOXHD1, LPCAT1, LPIN3, LRP2, LRP3, LRRC14B, LRRC34, LRRC49, LRRC63, LRRK1, LRTM2, LRTM3, LTBP4, LTF, MACF1, MACROH2A2, MAGEA8, MAGEE1, MAGIX, MAGOH, MAGOHB, MAP3K11, MAP3K8, MARCO, MCM3AP, MCM8, MCM9, MDN1, MED12, MEGF8, MET, MFHAS1, MIA3, MICAL3, MIGA1, MMP23B, MMP28, MMRN2, MMS22L, MOGS, MPDZ, MROH9, MRTFB, MSH6, MTCL1, MTDH, MUC16, MXRA5, MYEOV, MYH1, MYH11, MYH13, MYH3, MYH6, MYH7, MYH7B, MYH9, MYO16, MYO18A, MYO1G, MYO3B, MYO7A, MYOD1, MYOT, NAV2, NCOR1, NEB, NEFM, NEU4, NEURL4, NF1, NFASC, NFKBIZ, NFYB, NHLRC2, NHSL1, NKAPD1, NLRP4, NOL8, NOP53, NOTCH2, NPAS1, NPIPA2, NPRL3, NR2E1, NRDC, NRXN3, NSD2, NSG2, NT5M, NUP107, NUP133, NUP153, NUP210L, NUP50, OBSCN, ODAD1, OGDH, OGDHL, OLFML2A, OR10G6, OR13H1, OR1L4, OR1L6, OR4D9, OSBPL6, OTOA, OTOF, OTUD7A, OXER1, PABPC1, PABPC3, PAMR1, PAN2, PANK4, PANX2, PAPPA2, PARP3, PBRM1, PCDH17, PCDHGA5, PCED1A, PCF11, PCGF2, PCLO, PCM1, PCNX4, PDE10A, PEX1, PGM5, PGS1, PHACTR1, PHF2, PHF21A, PHLDA2, PHRF1, PICK1, PITX1, PKP1, PKP3, PLA2G3, PLA2G4E, PLEK, PLEKHA7, PLEKHG5, PLPBP, PMCH, PMEPA1, PNMA1, PNPLA7, POC1A, POLR1B, POLR2A, PPFIBP2, PPID, PPL, PPP1R15A, PREX2, PRG4, PRKACG, PRKCE, PRMT1, PRPF31, PRPF8, PRR14L, PRRC2C, PRSS3, PRUNE1, PSMD10, PSMD5, PTPN14, PTPRA, PTPRD, PTPRE, PTPRS, PUM1, PYGB, QSOX2, R3HDM1, R3HDM2, RAB44, RABEP2, RABGAP1L, RAD54L2, RAI1, RALA, RALB, RANBP2, RANBP3, RAPGEFL1, RARS2, RASGEF1C, RB1CC1, RBBP8NL, RBM15, RBM15B, RBM33, RBM6, RBM7, RBMX2, RCC1, RELN, RERE, REV3L, REXO1, RHBDF1, RHOBTB1, RHOD, RILP, RILPL1, RIMBP3, RIMBP3B, RIMS2, RIOK3, RIPK4, RNF10, RNF169, RNF180, RNF19B, RNF39, RORB, RORC, RPGRIP1L, RPL3L, RPS6KA4, RPS6KB1, RRBP1, RREB1, RRP12, RRS1, RTF2, RTL9, RTN4, RUSC1, RUSF1, SAC3D1, SAFB2, SASH1, SCAF4, SCAPER, SCN5A, SCN7A, SCO2, SCRT2, SDSL, SEC31A, SEL1L2, SENP2, SENP6, SETX, SFI1, SGSM2, SHANK2, SHANK3, SHLD2, SHOX2, SHROOM4, SHTN1, SIN3A, SKIC2, SLAIN1, SLC25A48, SLC38A10, SLC46A2, SLC4A11, SLC5A9, SLC8A2, SLCO1C1, SLFN13, SLMAP, SLTM, SMARCA2, SMARCA5, SMCHD1, SMIM12, SMTN, SNAP23, SNAPIN, SNED1, SNW1, SNX13, SORBS1, SPAG16, SPAG5, SPATA13, SPATA20, SPATA31A6, SPEF2, SPIRE1, SPRN, SPTBN4, SRBD1, SRCIN1, SREBF2, SRGAP3, SRP54, SRRM1, STARD3, STIM1, STMN4, STOML2, STRC, STUB1, STXBP1, SVIL, SYDE1, SYF2, SYNE1, SYNE3, SYNJ1, SYNM, SYTL2, TACC3, TANC1, TASOR, TATDN3, TBC1D13, TBCB, TCEAL7, TDP1, TEDC1, TEK, TENM1, TERF1, TEX13B, TEX15, TGFBR1, TGFBRAP1, THADA, TIAM2, TIMM17B, TJP2, TLR3, TMC1, TMC3, TMEM131L, TMEM185B, TMEM239, TMEM79, TMPRSS15, TMSB10, TNFRSF18, TNKS2, TNPO2, TNS3, TONSL, TOP2A, TPP2, TRAPPC2L, TRDN, TRIOBP, TRIR, TRMT1, TSBP1, TSC2, TSGA10, TSSK2, TTC21A, TTK, TTLL11, TTLL13, TTN, TTYH2, TUBGCP6, TUT7, TXNRD3, TYW1B, U2SURP, UACA, UBE2C, UBE4B, UBR1, UBR4, UBR5, UIMC1, UNC13A, UNC45B, UPF1, UPRT, USF3, USP11, USP15, USP29, USP3, USP37, USP48, USP54, USP8, UTP20, VARS2, VCP, VIRMA, VPS16, VPS33A, VPS50, VRK3, WDHD1, WDR19, WEE1, WIZ, WNK2, WNK3, WNT2B, WTAP, WWC2, XPNPEP3, YIF1B, ZBTB24, ZC3H3, ZCCHC8, ZDBF2, ZFAND1, ZFHX3, ZFP28, ZIM3, ZKSCAN7, ZNF195, ZNF292, ZNF318, ZNF343, ZNF415, ZNF438, ZNF439, ZNF443, ZNF45, ZNF462, ZNF518B, ZNF574, ZNF653, ZNF75D, ZNF775, ZNF831, ZNF836, ZNF845, ZNF878, ZSWIM6, ZW10
Column: 12014_2019_9262_MOESM1_ESM.xlsx-Sheet1-Unnamed_4

Paper: PMC6927194
